Paper: PMC8727604
Source: Rummagene, which extracts columns of genes from supplementary tables. Genes are given as human symbols even where the study used another organism, and not in the table's order.

Column: fonc-11-778132.nxml--Gene
Caption: METTL3METTL14RBM15WTAPVIRMAFTOALKBHGAPDH
Genes (8): ALKBH1, FTO, GAPDH, METTL14, METTL3, RBM15, VIRMA, WTAP
